Gene lists read by software from the paper's tables and supplementary files (Rummagene). Names were converted to human gene symbols, whatever the organism studied; row order is not kept.

Genes (17): KRAS, TP53, EGFR, MYC, CDKN2A, BRAF, RICTOR, FRS2, SMAD4, KMT2A, APC, TERT, PIK3CA, ERBB2, STK11, PTEN, MDM2
Column: fonc-11-687730.nxml--Oncogenic_mutation
Caption: three for colon and pancreatic cancer. A summary of mutations identified are listed in **Table 4**  Summary of oncogenic mutations identified in FM reportTP53CDKN2AKRASAPCEGFRPIK3CATERTMLLMYCSMAD4STK11MDM2BRAFERBB2ZNFPTENRICTORFRS2

Paper: PMC8350441
